Paper: PMC10161423
Source: Rummagene, which extracts columns of genes from supplementary tables. Genes are given as human symbols even where the study used another organism, and not in the table's order.

Column: 12916_2023_2876_MOESM3_ESM.xlsx-Table_S4-Unnamed_1
Caption: those SNPs as instrumental variables (IVs) in Mendelian randomization (MR) analyses [16] (Additional file **3**)  Additional file 3: Table S1. Depression IVs. Table S2. Summary of GWAS data. Table S3. Baseline characteristics of UK Biobank participants. Tables S4-S5. Annotation of CPASSOC-identified SNPs. Tables S6-S7. 99% credible sets of CPASSOC-identified SNPs. Table S8. Results from colocalization analysis for CPASSOC-identified SNPs. Table S9. TWAS significant gene-tissue pairs for depression, overall BC, and subtype-specific BC
Genes (89): ABT1, AMN, ANKRD9, BAG5, BTN1A1, BTN2A1, BTN2A2, BTN3A1, BTN3A2, BTN3A3, C6orf136, C6orf15, CDSN, COA8, DDR1, DHX16, FLOT1, GTF2H4, H1-1, H1-2, H1-3, H1-4, H1-5, H1-6, H2AC11, H2AC12, H2AC13, H2AC14, H2AC15, H2AC16, H2AC17, H2AC4, H2AC6, H2AC7, H2AC8, H2BC11, H2BC12, H2BC13, H2BC14, H2BC15, H2BC17, H2BC3, H2BC5, H2BC9, H3C1, H3C10, H3C11, H3C12, H3C2, H3C3, H3C4, H3C6, H3C7, H3C8, H4C1, H4C11, H4C12, H4C13, H4C2, H4C3, H4C4, H4C5, H4C6, H4C7, H4C8, H4C9, HFE, HMGN4, IER3, KLC1, MCHR1, MDC1, MRTFA, MUC21, MUC22, MUCL3, NRM, OLFM4, OR2B2, POM121L2, PPP1R18, PRSS16, PSORS1C1, RCOR1, SFTA2, TRAF3, TUBB, VARS2, ZNF184

Column: 12916_2023_2876_MOESM3_ESM.xlsx-Table_S5-Unnamed_4
Genes (12): ABT1, CCDC91, COA8, HCN1, KLC1, MRTFA, PSORS1C1, SGSM3, SLC17A3, TRAF3, TTC28, ZSCAN12

Column: 12916_2023_Article_2876.nxml--Unnamed_10
Genes (8): BTN3A2, DDR1, KLC1, MRTFA, OLFM4, PRSS16, TRAF3, ZNF184
